Gene lists read by software from the paper's tables and supplementary files (Rummagene). Names were converted to human gene symbols, whatever the organism studied; row order is not kept.

Genes (8): KRT14, KRT15, KRT20, KRT23, KRT24, KRT25, KRT26, KRT27
Column: peerj-12-16627-s007.csv--PCR_Name; peerj-12-16627-s008.csv--PCR_Name

Paper: PMC10946388
